Gene lists read by software from the paper's tables and supplementary files (Rummagene). Names were converted to human gene symbols, whatever the organism studied; row order is not kept.

Genes (120): ACTL6A ALK APC AR ARID1A ARID2 ASNS ATM ATR AURKA AXIN2 BAP1 BCORL1 BRCA1 BRCA2 BRD4 BUB1 CACNA1C CAMTA1 CD79B CDH1 CDKN1C CDKN2A CDKN2C CEBPA CFD CHD4 CIC CNTNAP5 CYLD CYP19A1 DDR2 DICER1 DNMT3A DOT1L EP300 EPHA2 EPHA3 EPHA5 ERBB2 ERBB3 ERG EXT1 EZH2 FAT1 FGF7 FGFR1 FGFR2 FOXP1 FOXP2 FUS GALNT12 GRIN2A HGF IKZF1 IL7R JAK2 JAK3 KIF1B KMT2A KMT2B KMT2C KRAS KRT5 LATS2 LRP1B LYN MAP3K1 MAPKBP1 MEN1 MLH1 MLH3 MSH6 MYC NF1 NF2 NOTCH3 NOVA1 NRG1 PARP1 PAX8 PBRM1 PIK3CA PIK3R2 PLCG2 PMS1 POLE PREX2 PTCH1 PTPN11 PTPRT RAD52 RAF1 RHOA RIF1 ROBO2 RUNX1 SETBP1 SETD2 SF3B1 SH2B3 SLX4 SMARCA4 SMARCB1 SOX9 SPEN SPOP STAG2 SYNE1 TBX3 TFE3 TGFBR2 TP53 TP53BP1 TSC1 TSHR TSPAN31 WNK2 WRN ZRSR2
Column: sj-xlsx-2-bmi-10.1177_11772719221141525.xlsx-mutation_list_of_the_former_22-Unnamed_1
Caption: sj-xlsx-2-bmi-10.1177_11772719221141525 – Supplemental material for Advantages and Limitations of Monitoring Circulating Tumor DNA Levels to Predict the Prognosis of Patients Diagnosed With Gastric Cancer  Click here for additional data file

Paper: PMC9751168
